Paper: PMC11021587
Source: Rummagene, which extracts columns of genes from supplementary tables. Genes are given as human symbols even where the study used another organism, and not in the table's order.

Column: fimmu-15-1358477.nxml-Table_1-Gene_Symbol
Genes (30): C4orf46 CASZ1 MAPRE1 APEH CYSLTR1 SLC49A4 TCOF1 MPC1 ACADM HIKESHI SNX9 SLC15A3 MTMR9 TMT1A GLT8D1 BLNK ZNF106 C1orf198 PIP4K2A CHRAC1 WDR48 SYNRG CAPG INTS8 PLD4 IPPK RPS6KA1 MORC3 IRF5 CRTAP

Column: fimmu-15-1358477.nxml-Table_2-GeneSymbol
Genes (30): AGPAT1 KLF7 ATAD2 MCPH1 CHMP2B LACTB2 RND1 TMEM39A CGRRF1 C1orf162 IL20RB C4orf46 INO80D CA2 PMAIP1 TDG PTBP2 SMIM15 BEX2 C1GALT1C1 WHAMM GORAB DDIT3 CRTAP VPS26A PUS7 TMEM14A RHEBL1 TMEM123 PSMD12

Column: DataSheet_1.docx-2-Gene_Symbol
Genes (61): FKBP5 USP31 SETSIP SPINT1 TTC39C FKRP BTN1A1 UBR7 KIF18A SLCO4C1 ANP32E SPMIP4 GPHRA CNDP2 MAPRE3 ROM1 TMEM184B MSRA WASL CTTNBP2NL RADX HMGCS1 IDH2 ZBTB16 AURKA BMP8B DYRK2 TBC1D31 SLC30A4 RMDN2 PUS7 SEC61A2 ADGRB1 MOB3B PGRMC2 SARS2 RNASE4 DPM2 RBIS E2F1 CRIPT CAMSAP2 FGFR4 SPSB1 MGAT5 GPR75 ATP6V1E2 HEXD ZNF222 ANAPC15 PAK4 CARMIL1 SLC39A14 LRRC69 EXTL2 SLC39A1 THOC3 DYNC2I1 PI16 STAU2 SULT1A3

Column: DataSheet_1.docx-3-Gene_Symbol
Genes (117): CYBC1 DDX52 SH3BP4 TMEM43 TAF4B HYI PTBP2 TIMM8B RAB28 INO80D CCSAP DSP NEU3 GPD2 ABCC10 RNF138 TSFM PITPNM2 QNG1 FAM117A RAB21 B4GALT4 GTF2F2 C11orf68 BTG3 RALBP1 DCAF7 HMGB3 LY75-CD302 RASSF7 UBE2B DENND2D CR1 PIGBOS1 CAPN10 ZNF267 TDG POU3F1 CCDC81 CYB5D2 PUS7 YAF2 LMTK2 WDR81 TIMM23 KBTBD8 BEX2 SLC25A20 IMPA1 FLVCR1 IL16 SARM1 ABHD17C RGS14 RBIS TMEM35B AARS1 RWDD3 EXTL2 CNKSR2 ATP6V1E2 HIVEP2 C1GALT1C1 PSMA2 WDR5B QSER1 ASAH2B DCUN1D4 TMEM123 LYSMD4 ATP13A4 MSMO1 RNF222 VPREB3 ZNF23 NXPE3 MRPL11 TRIM59 PI16 CDC26 UFD1 RABL3 NAT1 CZIB NMD3 JOSD2 CRTAP NT5DC3 PHGDH GNB2 SYNGAP1 MTSS2 RFK YWHAG ZNF215 THOC3 PRUNE1 COG8 KNOP1 FAIM MARK2 IPPK CDK2AP1 SLC38A6 TMEM186 TRIM3 ZNF367 ACAT2 AKAP3 ZNF33B BICDL1 EVI5 LGALSL KDM8 NDUFAB1 LYL1 GPN1
